Paper: PMC13574155
Source: Rummagene, which extracts columns of genes from supplementary tables. Genes are given as human symbols even where the study used another organism, and not in the table's order.

Column: jci-136-194148-s113.xls-Figure2-Unnamed_13; jci-136-194148-s113.xls-Figure6-Unnamed_13
Genes (10): SREBF1, MTTP, CPT1A, ACADL, PNPLA2, LIPE, RNF10, CD36, FASN, SLC27A5
